Source: Rummagene, which extracts columns of genes from supplementary tables. Genes are given as human symbols even where the study used another organism, and not in the table's order.

Genes (23): MRC1, CD40, CXCR4, ANPEP, CD82, ICAM1, CD274, SIGLEC1, CD86, CD163, CD68, PDCD1LG2, CD36, CD38, MSR1, CD14, CD81, CD4, FCGR1A, C5AR1, CD7, IL3RA, TFRC
Column: mmc2.xlsx-Sheet1-Target
Caption: stained cells with two antibody panels created for this study (Figures 1B and 1C; **Table S2**)  Table S2. Metal-Tagged Antibodies Used, Related to Figure 1

Genes (18): CD40, CTLA4, MRC1, HAVCR2, TNFRSF4, FUT4, IL3RA, CD38, CD80, CD7, CD68, PTPRC, CD86, TNFRSF18, CD28, CCR7, CD4, IL7R
Column: mmc2.xlsx-Sheet2-Target
Caption: stained cells with two antibody panels created for this study (Figures 1B and 1C; **Table S2**)  Table S2. Metal-Tagged Antibodies Used, Related to Figure 1

Genes (6): MSR1, CD8A, CD14, MRC1, CD38, PTPRC
Column: mmc3.xlsx-Sheet2-protein
Caption: and transcriptome analysis of sorted populations confirmed co-expression of PD-1 with CD38 (Figures S4A–S4D; **Table S3**)  Table S3. Patients and Antibody Panel Used for FACS Sorting, Related to Figures 3 and 6

Paper: PMC5422211
